Source: Rummagene, which extracts columns of genes from supplementary tables. Genes are given as human symbols even where the study used another organism, and not in the table's order.

Genes (21): MS4A4A, HLA-DQB1, CD8B, NRP1, CD163, ITGAX, CD1C, CCR7, VSIG4, CD79A, ITGAM, CD19, NOS2, IRF5, HLA-DPA1, CEACAM8, HLA-DRA, PTGS2, CD8A, HLA-DPB1, CD4
Column: sj-docx-1-onc-10.1177_11795549231203150.docx-1-Biomarker
Caption: sj-docx-1-onc-10.1177_11795549231203150 – Supplemental material for The RNA m6A-Binding Protein YTHDC1 Is Downregulated and Associated With M2 Macrophage Infiltration in Muscle-Invasive Bladder Cancer  Click here for additional data file

Genes (16): CD1C, CD19, CD8A, VSIG4, NOS2, MS4A4A, HLA-DPB1, CD4, CCR7, HLA-DRA, ITGAX, CD8B, NRP1, CD79A, CD163, CEACAM8
Column: sj-docx-1-onc-10.1177_11795549231203150.docx-1-Ensembl_ID

Genes (24): CCL24, CXCL11, CSF1, CCL7, CXCL2, EBI3, CXCL9, CXCL5, CCL4, CXCL16, CCL26, CCL2, CCL11, CXCL3, STAT6, CCL3, CCL13, CCL8, CXCL10, IL6, CXCL12, CCL18, CCL5, CCL23
Column: sj-docx-1-onc-10.1177_11795549231203150.docx-2-Biomarker

Genes (19): CCL26, CSF1, CCL2, CXCL2, CXCL11, CCL4, CEBPB, C5AR1, CCL13, CCL8, CXCL5, STAT6, CCL24, EBI3, CXCL16, CCL3, CXCL10, CCL18, CXCL12
Column: sj-docx-1-onc-10.1177_11795549231203150.docx-2-Ensembl_ID

Paper: PMC10605655
